Paper: PMC4061465
Source: Rummagene, which extracts columns of genes from supplementary tables. Genes are given as human symbols even where the study used another organism, and not in the table's order.

Column: 10549_2014_Article_2991.nxml--Gene_name
Caption: Genes with known prognoses [4, 16–18] were generated from the previous literature (see Table **5**)  List of ER signature genes with prognostic mutational status in breast cancerGATA3MAP3K1MAP2K4PIK3CACDKN1BRB1PTENTP53
Genes (8): CDKN1B GATA3 MAP2K4 MAP3K1 PIK3CA PTEN RB1 TP53
